Paper: PMC9452933
Gene lists read by software from the paper's tables and supplementary files (Rummagene). Names were converted to human gene symbols, whatever the organism studied; row order is not kept.

Column: JO2022-4948943.nxml--Type
Caption: The details of the multifactor analysis of relapse and malignant transformation are shown in **Table 6**  Multifactor analysis of relapse and malignant transformationPreoperative KPS scorePreoperative duration of diseaseSurgical resection rangePostoperative treatmentPCNAOY-TES-1OY-TES-1 mRNAP53MDM2VEGFEGFR
Genes (7): ACRBP, EGFR, MDM2, MMP9, PCNA, TP53, VEGFA

Column: JO2022-4948943.nxml--Item
Genes (6): ACRBP, EGFR, MDM2, PCNA, TP53, VEGFA
